Paper: PMC11922721
Source: Rummagene, which extracts columns of genes from supplementary tables. Genes are given as human symbols even where the study used another organism, and not in the table's order.

Column: Table1.xlsx-Supplementary_Tab_2-Supplementary_Tab_1_Monocyte_marker_genes
Genes (89): RAC1, NICOL1, ELOB, THBS1, PSAP, TKT, CYBA, SLC25A37, CFP, ATP5F1E, LGALS3, SAT1, MS4A6A, CSTA, TIMP1, GRN, S100A12, NAMPT, GRINA, CLEC7A, ATP6V0B, PLBD1, S100A6, SERPINA1, FTL, G0S2, BLVRB, SRGN, NPC2, CEBPB, S100A4, GSTP1, GLUL, CYP1B1, MT2A, MACROH2A1, S100A8, RAB31, TYROBP, BCL2A1, FCGRT, LGALS1, CYBB, CST3, CTSS, STXBP2, CTSD, HMOX1, FGR, LGALS2, ALDOA, AP2S1, S100A9, S100A11, ATP5MC2, ATP5MG, CD14, SPI1, TYMP, MAP3K8, FTH1, APLP2, PYCARD, CTSB, ASAH1, ATP5MJ, VSIR, NINJ1, BLOC1S1, GABARAP, RETN, VIM, CFD, AIF1, CXCL8, S100A10, COTL1, FCER1G, SLC43A2, GPX1, ATP5ME, LST1, VCAN, ANXA2, TSPO, MAFB, LYZ, FCN1, CEBPD
